Source: Rummagene, which extracts columns of genes from supplementary tables. Genes are given as human symbols even where the study used another organism, and not in the table's order.

Genes (10): STAT1, SPI1, TP53, STAT3, MYC, ESR1, NCOA1, SOCS3, SRC, SMAD3
Column: main.nxml--Node
Caption: and rectal signaling networks are known targets of therapeutic molecules used to treat CD (**Table 2**)  Ileal and rectal signaling network proteins which are also targeted by drugs in CDBMXBTKCD80bCSF2RACSF3RCXCL10ESR2GHRIL2RBIL6IL23AbITGA4JAK1JAK2JAK3MMP1MMP7MMP13aNR3C1PPARGPTGS2RBX1TYK2VDR

Genes (24): GHR, CD80, MMP7, PTGS2, CSF2RA, IL6, CSF3R, ESR2, JAK2, CXCL10, IL2RB, PPARG, BTK, VDR, JAK1, JAK3, NR3C1, TYK2, ITGA4, MMP13, RBX1, MMP1, IL23A, BMX
Column: main.nxml--Protein_symbol

Genes (23): MMP1, CSF3R, PTGS2, TYK2, ESR2, BTK, NR3C1, ITGA4, CXCL10, GHR, JAK1, BMX, CSF2RA, IL23A, IL6, PPARG, IL2RB, JAK2, MMP7, VDR, JAK3, MMP13, RBX1
Column: mmc12.xlsx-Sheet2-Protein_symbol
Caption: different CD therapeutics as inferred from completed or ongoing clinical trials (Tables 2 and **S11**)  Table S11. Proteins from the ileal and rectal networks targeted by CD therapeutics as inferred from completed or ongoing clinical trials, related to Table 2

Genes (718): FGF19, MAF, FOXO3, HNF4A, C1QTNF12, FKBP5, FOSL2, REG3A, AHR, ANXA1, HORMAD2, SLC2A14, ANGPT1, PIK3CD, VKORC1, FCGR2A, IL32, TNFAIP3, CD274, FCRL3, CSF1R, CD14, PCSK9, ADGRL2, CD69, MICB, SNX20, KNG1, SMAD3, MYRF, S1PR3, CD2, SLC44A4, ADORA3, NUPR1, IL20RA, TNFSF14, NRIP1, CYP2J2, GABRA5, PLA2R1, RARB, IL13, SERPINE1, KLRK1, PPP5C, CCDC85B, SERPINA1, KIF21B, CNR2, CCL3, NOX1, IL17A, CCL24, ZNF300, IL26, SLC6A14, FGF1, CTLA4, AQP7, PBLD, ORMDL3, SNN, PLA2G4A, IGF2, RNASE3, CD28, MME, IPMK, DEFA5, MMP1, CCL2, KLKB1, ALG1, ATG16L2, PRR29, MT2A, IL37, ABCC2, GPR65, NLRP12, IL1RN, C4A, CD80, THY1, IL17C, SCNN1A, ANPEP, IL12RB1, LGALS3, DNAJB1, PDE4A, IL12A, LYZ, IL2RB, PTGS2, CAVIN1, TMPRSS3, NXPE1, MDK, CD86, P2RY14, RBP4, BANK1, HGF, MUC4, TLR2, NTRK1, BTNL2, ZGLP1, GPR183, ACP5, TNFSF4, TIMP1, IRF5, CXCL6, VWF, RNASET2, MADCAM1, SELP, NKX2-3, POR, IDO2, CARD9, BMX, GUCA2B, NEU4, MMP3, CCR2, FOS, CTSS, FNDC4, ACAT1, GABRA2, PLAU, GPBAR1, KLRD1, CHSY3, SUCLA2, VIPR1, CORO1A, C5AR1, CD300LF, FFAR4, CFTR, SMAD7, CCR9, TRIM22, ADAM15, B2M, EFR3B, EFNA1, SLC39A8, HSPA1B, TERF1, ANK1, CSF2RB, LCN2, NR0B2, ACTA2, STAT5A, PRRX2, IRF8, SQLE, SOX14, IL6, PDE4D, GUCA2A, VMP1, NLRC4, PRKCB, ATF3, ICOSLG, MMP7, CCL13, HSPA5, COL1A1, MUC19, IGFBP2, CASQ2, IL12B, HLA-DQB1, BACH2, CLDN1, ANXA5, TNFRSF4, CCL4, IL23R, CYLD, AQP8, IL6R, LACC1, NXPE4, G6PC1, MUC5B, FCN2, APC, IL4R, PI3, ALOX5, HLA-DQA2, GAL3ST2, SFMBT1, PRDM1, PDE6A, AQP3, PLEK, TFAM, CIBAR2, SIRPB1, TBX21, TREH, PRDM5, TNFSF11, APOA1, SLC26A3, GCKR, CD52, PUS10, NLRP3, NRBF2, PARK7, CD163, HSPB3, TMIGD3, ESR1, CCDC88B, CDKAL1, SLC11A1, CCL21, WIF1, NOD2, ST14, IGF1R, ADAMTS19, SLC2A5, APLN, FASLG, CD96, GPR132, NHERF1, SLC4A4, PRDM8, FUT2, VAMP3, CLEC12A, ITGA4, CHST15, TYR, TREM1, P2RY13, F3, TIMP2, MS4A1, CCN1, MMEL1, NFATC1, RNF183, EXOC3L2, RBPJ, PODXL, AOC1, LGALS9, CXCL1, PDE4B, IL15RA, HLA-A, DLG5, IL1A, AGTR1, ATG16L1, CXCL5, HSPA6, CLEC5A, ESR2, LRRK2, IL18, SLC22A4, MMP9, SLC6A4, CSF2, CHRFAM7A, RPS6KA2, MPO, BDNF, ERN1, SLC30A8, TYMP, CLEC4E, HLA-DMA, LRRC3C, CEACAM5, ABCG2, MMP8, ALPL, FGL2, CXCR5, TNFRSF11B, NR3C1, STAT1, BTK, TRIM46, SOD2, HPGDS, CYP26B1, SALL1, NLRP6, FGF2, GRN, PRNP, ICAM1, CREB5, MUC6, SP140, IL19, MT3, IDO1, ITGB2, PPARG, FADS1, TEC, HIF1A, RAC2, CCL5, CXCR2, LTBR, PCSK5, IL12RB2, IGF1, ADORA2B, IL21, TNFRSF6B, TIMP3, IKZF3, IL24, RSPO3, HLA-C, SLPI, HLA-G, IRGM, SPMIP7, DEFB4A, SLC10A2, ATG5, SAA1, TRPV1, SLC15A1, CD24, ERAP2, CEACAM6, STING1, REEP6, NFKBIZ, CXCL8, FCAR, CSF2RA, STK11, VCAM1, CHRNA7, FFAR2, SLC15A3, GC, CX3CL1, TFF3, IL7, NFKBIA, C4B, KLK1, KYNU, UGT1A1, CCL11, FGF10, DAPK1, CCR3, CLEC7A, PTPN11, TNFSF8, CCR6, PDPN, RASIP1, PLB1, TGFBR1, CCL4L2, NCF4, HP, KRT8, CXCR4, MUC3A, RIPK2, ITGAM, PTGER4, CACNA1C, CCR7, LBP, PADI4, LAMB1, UBE2L3, ERAP1, SLC34A2, DUOX2, SELE, RNF186, GZMB, FPR2, WT1, SPP1, ADCY7, PTGS1, CLEC2D, APOBR, EP300, JAK1, UQCR10, ZNF831, SULT1A2, MMP19, SERPINA7, HLA-F, CD6, SH2B3, CUL2, APOE, SST, GHR, EPHX1, SLC43A3, PDX1, IL22, GDPD3, CDH3, MUC16, CXCL10, NR5A2, PTHLH, IFIH1, CASP1, IGFBP5, COL17A1, IL18R1, TLR3, ICOS, CD4, SP140L, TAGAP, SERPING1, SCT, CLDN8, DEFA6, HLA-B, STAT3, CNR1, PRDX5, SLC22A5, APOB, CD200, ELOVL6, SLC2A4RG, FN1, GAD1, GABRG1, ICAM2, LITAF, S1PR4, MMP2, KRAS, UCHL1, NR1H4, FGF7, IFNAR1, CR1, MLN, ITLN1, JPH2, TLR6, EDN3, FCGR1A, IL17F, CD40LG, NUDT15, TLR10, NFKB1, NCR2, CSF3, SP8, MAPK3, PFKFB3, FKBP11, TYK2, PLA2G2A, IL2RA, PTPRC, TMIGD1, MEFV, CREM, PDZK1IP1, PKLR, BAX, INAVA, MUC1, DGKA, PAM, CXCR6, SLC28A3, PYY, IL15, CARD6, ALPI, PSTPIP2, GPR15, MUC5AC, GP2, HLA-DQA1, PDE10A, CACNA1S, EDNRA, IRF1, SLC2A9, NCR3, CD5, UBE2D1, AGR2, CCL28, S100A9, INPP5D, FOXP3, PRSS8, INS, TNFRSF8, SMURF1, FYB1, RASGRP1, AREG, NOS2, FOLR2, CD33, CEBPE, CD40, CLDN5, CASP10, IL23A, TMEM132A, CD3E, TNFRSF9, KCNH7, HOXA13, CSF3R, IL11, FOSL1, ADCY3, ACE, PCDH9, IL18RAP, PCDH7, HDAC6, PEX13, P2RX7, SFTPD, CLU, S1PR5, NAT8, IFI16, SLC9A3, CD3G, REG4, TLR4, DDC, MMP10, MAP3K8, PTPN22, GPX4, CCL7, S1PR1, PRXL2A, IFNG, CIITA, TNFSF15, DUSP5, CCR4, EGR1, DPP6, GLP2R, IL10, JAK2, IL3, CCL25, TNFSF10, LTB, ISG15, TFF1, TGM2, AIM2, GSDMB, CXCR1, FAP, CCL20, MTMR3, CYP19A1, GRHL3, CHI3L1, DMBT1, SH2B1, STAT4, RUNX3, CLDN2, AP1M2, KRTCAP3, SP110, RAP1A, PTPN2, RUFY4, TLR1, TP53, EBF3, CCL3L3, TFRC, PEPD, RORC, CDX2, CD34, PARD3, XBP1, IL27, ZPBP2, VDR, CD74, LTA, RBM20, DHFR, GSDMA, GEM, SGK1, IL1B, SOCS3, CFP, CTSW, DOK2, SDF2L1, SLAMF8, TST, MC4R, AKR1C3, JAK3, TRIM31, CNTNAP3, APOA4, SLCO6A1, C7, IL6ST, TCF4, DUSP10, CCR1, KCP, TNFRSF18, TNFRSF14, MST1, CYP3A4, DNASE1, MMP12, RBX1, NAMPT, TRAF3IP2, ADGRG6, HMOX1, TFF2, CCK, SOCS1, CCL8, GRIN2A, BRINP3, CD44, PF4, PECAM1, IRF4, RETN, FADS2, CTSK, LMTK3, ABCB1, PLCXD3, S100A12, ANGPT2, CD3D, S100A8, TNFRSF1A, CAV2, CEACAM1, VIP, LST1, DEFB1, C3, RARRES2, CCR5, APOC3, SELL, TYROBP, TUBB6, MMP13, FOXD1, SUCNR1, CALB2, CFB, TCN2, CETP, TGFB1, ERBB2, HAVCR2, UPK3A, FCGR3A, CXCL9, CYP4F3, IL2, ITK, TNF, HLA-DRB1, DPP4, IL33R, IL13RA2, TLR9
Column: mmc13.xlsx-Sheet1-Gene_symbol
Caption: associated with CD (Table S9) based on at least two sources of evidence (see **Table S12**)  Table S12. CD associated proteins from the OpenTargets database, related to STAR MethodsOnly proteins with at least two sources of independent evidence were considered. The filtering resulted in a final list of 720 proteins out of the 5484 proteins in the unfiltered list. Related to intermediate data used in the analysis. - OpenTargets database

Genes (125): FCAR, RBX1, IDO1, MMP3, WT1, PPARG, ISG15, NR3C1, SERPINE1, STAT4, RASGRP1, CREM, VDR, ERBB2, PLAU, CREB5, MMP7, S100A9, FCGR3A, FPR2, STK11, IL23R, SPP1, IL1RN, S100A8, CXCL1, AHR, BAX, CXCL5, IL6ST, TYK2, CXCR2, JAK1, EGR1, CSF2RA, MAPK3, IL33R, HIF1A, SOD2, CXCL9, STAT5A, ATF3, NOS2, MMP2, CXCR4, MMP13, NFATC1, IRF8, LGALS3, CYLD, IL1A, ESR1, JAK3, CASP10, BMX, CXCL10, FCGR1A, BTK, CCL4, IL4R, SELP, SELE, COL1A1, IL12RB1, NFKBIA, CASP1, IL12RB2, TMPRSS3, NFKBIZ, STAT3, CCL3, ITGA4, MAP3K8, CD44, SOCS3, CXCR1, MMP10, NHERF1, SMAD3, PTGS2, IFNG, JAK2, CCL2, CD274, ANXA1, PRDM1, GHR, C5AR1, DAPK1, FCGR2A, RPS6KA2, TIMP1, FOXO3, TP53, CHI3L1, FOS, VWF, PTPN22, SMAD7, ITGB2, ALPL, CSF3R, STAT1, PTPN11, IRF1, CSF2RB, IL1B, IGFBP5, FOSL1, MUC1, TGFBR1, MEFV, TREM1, ICAM1, TGFB1, NFKB1, EDNRA, IL2RB, SAA1, MMP1, CSF3, IL6, SLC11A1, TCF4, ESR2
Column: mmc10.xlsx-CD_OT_ileal_overlap-symbol
Caption: the ileal and rectal signaling networks respectively were annotated as being associated with CD (**Table S9**)  Table S9. List of CD associated proteins from the OpenTargets database (only proteins with at least two sources of independent evidence were considered) in the ileal and rectal signaling networks, related to STAR Methods - OpenTargets database

Genes (115): ISG15, MAPK3, NOS2, CASP1, HIF1A, BTK, GRHL3, IRF8, CSF2RB, GHR, RPS6KA2, LGALS3, CXCR2, CLDN2, PTPN22, FCGR2A, FCAR, TCF4, WT1, FOSL1, PPARG, IL1A, ESR2, ICAM1, CSF3R, STAT4, CD80, TGFB1, IL2RB, FCGR1A, RBX1, TP53, MAP3K8, DAPK1, TREM1, STAT1, CXCR4, STAT3, JAK3, IRF1, ESR1, FCGR3A, ANXA1, SLC11A1, IL23A, VDR, NR3C1, IL4R, CCL3, PCSK9, CXCL1, PLAU, SMAD3, CD274, IL23R, CSF3, NFKBIA, MMP2, PLEK, CXCR1, CXCL9, CFB, SERPINE1, JAK1, S100A8, S100A9, SELE, IL12RB2, EGR1, CXCL5, IL6, PTGS2, BAX, IFNG, TGFBR1, RASGRP1, CXCL10, STAT5A, CSF2RA, JAK2, NFATC1, STK11, FOXO3, CCL4, MEFV, IL1RN, PTPN11, ERBB2, MMP10, CHI3L1, NFKB1, MMP1, ITGA4, TYK2, FOS, SOCS3, NHERF1, SAA1, BMX, IL1B, CASP10, HNF4A, ATF3, IDO1, ALPL, FPR2, TGM2, MMP3, ITGB2, IL19, MMP7, IL12RB1, CD44, PF4, IL6ST
Column: mmc10.xlsx-CD_OT_rectal_overlap-symbol

Genes (91): CSF3, SAA1, TNFRSF10C, IL1A, TNFAIP6, SOCS3, NNMT, MMP1, CXCR1, FPR2, SLC11A1, TIMP1, ACSL1, MYEOV, MUC1, OSM, GBP5, SNAI1, MMP7, FCGR3A, WARS1, TREM1, CHAC1, PILRA, C5AR1, S100A8, SOD2, TMPRSS3, PCDH17, HK3, LILRA5, MMP13, CXCL10, IER3, P4HA3, FOXQ1, TFPI2, IL1RN, PLAUR, NCF2, SERPINE1, LPL, GBP1, MMP3, SELE, PLAU, BATF2, IFNG, CXCL9, ALPL, GPR4, THBS2, DACT2, COL7A1, CCL3, CXCR2, IL1B, WNT5A, FCAR, CA9, LILRA2, SPP1, MNDA, FCGR1A, IDO1, NOS2, S100A9, NFKBIZ, SELP, ALDH1A2, CHI3L1, CSF3R, MEFV, CXCL2, FPR1, HSD11B1, CXCL3, CCL4, CEACAM3, NFE2, OLR1, SAA2, MMP10, CD55, IL6, FOSL1, KCNJ15, CXCL5, PTGS2, TNS4, CXCL1
Column: mmc7.xlsx-DEG_comparison_TC_vs_VC-DEG
Caption: cohort were also differentially expressed in the validation cohort (R2 = 0.907) (Figure 3D, **Table S6**)  Table S6. Comparison of fold changes corresponding to the differentially expressed genes commonly found in the test and validation cohorts, related to Figure 3D

Genes (82): STAT1, COL1A1, PTGS2, FPR2, PILRA, SOCS3, MUC1, FCAR, CCL3, IFNG, NCF2, CXCR1, CXCL2, KCNJ15, CXCL9, COL7A1, CEACAM3, MNDA, MMP13, IFITM3, C5AR1, SAA1, TREM1, PLAU, IL1RN, MMP3, VCAN, LILRA2, CHI3L1, GBP1, COL3A1, BATF2, CD274, OSM, CSF3, CXCL10, TIMP1, APOL4, COL15A1, FOSL1, SAA2, HK3, CXCR2, CSF3R, MEFV, GPR4, IL1B, IER3, MMP2, SOD2, SELE, SNAI1, NOS2, SLC11A1, IL1A, CCL2, HSD11B1, TFPI2, SPP1, FCGR1A, PLAUR, CXCL3, CXCL1, MMP7, S100A9, WARS1, CD55, SERPINE1, IGFBP5, IL6, GBP5, NNMT, CCL4, NR4A3, EDNRA, IDO1, PGC, S100A8, LILRA5, FCGR3A, FPR1, MMP1
Column: mmc9.xlsx-Ileal_network_TFs-Unnamed_0
Caption: STAT1 and NFKB1 (UniProt: P19838) as identified by the network topology analysis (Figure 4A, **Table S8**)  Table S8. Transcriptional regulatory relationships mediating the effect of CD relevant bacterial proteins on the differentially expressed genes in the ileum of CD patients, related to Figures 4A and 4EOnly the transcription factors which occur in the top 20 nodes (as ranked by their betweenness centrality) of the ileal signaling network were considered for the analysis. The absolute number of targets and the percentage of targets (as a fraction of total number of differentially expressed genes in the ileal signaling network) are depicted. If the differentially expressed gene has a role in immunity and inflammation, it is indicated. The fold changes of the differentially expressed genes in the test and validation cohorts are also shown. In the second sheet, commonalities and differences in the regulatory relationships mediated by the top regulators in the ileal and rectal signaling networks are shown. Only the transcription factors which occur in the top 20 nodes (as ranked by their betweenness centrality) of the ileal signaling network were considered for the analysis. Transcription factors with less than 10 target DE-Gs were excluded. The total number of unique target across the ileal and rectal DE-Gs as well as the number of target DE-Gs in ileum and rectum are also depicted. If the differentially expressed gene has a role in immunity and inflammation, it is indicated. The fold changes of the differentially expressed genes in the ileum of the test cohort (FC_I_TC) and of the validation cohorts (FC_V_TC) are also shown. In addition, the fold changes of the differentially expressed genes in the rectum of the test cohort (FC_R_TC) are recorded

Genes (86): TNC, IL1RN, PLAU, CCL4, S100A8, CXCR2, CSF3, KCND3, TGM2, OSM, ICAM1, FCGR3A, WARS1, IFITM3, SNAI1, APOL1, MMP7, CXCL3, TIMP1, BATF2, IL1A, CEACAM3, MMP2, SELE, CCL3, MEFV, SAA1, BCL2A1, COL15A1, CXCR1, NCF2, CFB, HRH2, SOD2, CXCL11, NNMT, CD274, PILRA, IDO1, PTGS2, PLAUR, CD55, IL6, IL1B, APOL4, SPP1, FPR1, SERPINE1, GBP1, SAA2, S100A9, SOCS3, SLC11A1, HK3, VCAN, LILRA5, FCAR, FCGR1A, LILRA2, CHI3L1, FGR, STAT1, IL23A, NOS2, CCL2, CXCL9, CSF3R, CXCL1, MNDA, MMP3, FOSL1, CD80, PLEK, VNN2, IFNG, MMP1, MMP13, NR4A3, TREM1, GBP5, FPR2, COL1A1, IFIT3, TFPI2, CXCL10, MUC1
Column: mmc9.xlsx-Ileal_vs_rectal_network_TFs-Unnamed_0

Genes (37): SMAD3, IL33R, RELA, HCK, IL7R, STAT5B, RPS6KB1, CREM, RASGRP1, NFKBIZ, FOS, JAK2, STAT4, CDH1, NFATC1, VDR, STAT3, ETS1, PTPRK, CXCL1, MUC1, CXCL3, CCL2, MAPK1, PTK2B, ITGA4, IL23R, CXCL5, STAT5A, PRKCD, IL6ST, RPS6KA2, IFNG, HNF4A, FOSL1, FCGR3A, CAMK2A
Column: mmc14.xlsx-Sheet1-Gene_symbol
Caption: P16871) and tight junctions (CDH1 (UniProt: Q9UM11), ITGA4, HCK (UniProt: P08631), MUC1 (UniProt: P15941)) (**Table S14**)  Table S14. IBD risk loci in the inferred microbiota modulated signaling networks, related to STAR Methods – IBD risk loci

Genes (549): CCL2, IL1A, NOS2, VAV3, PTK6, DDR2, NEDD4L, IL12RB2, MUC1, PAG1, CXCL3, PA2G4, DYSF, GTSE1, MMP2, MAPK8IP1, IRF3, MAPK9, YAP1, NF2, PTPN22, NHERF1, PITX2, RET, ELAVL1, MEFV, HCK, UCHL5, RARA, SDC2, KLF5, TYK2, FOS, ISG15, SYK, POU2F1, PPARA, TFAP2A, PLCB1, SMAD1, RPS6KA4, CSNK1G1, SAA2, PKN1, CAMK2B, HDAC1, BRCA1, IFITM3, MAZ, HSP90AA1, MMP7, CSF3, PPP2R5C, CTNND1, PLAUR, S100A8, TIMP1, FASN, YES1, MARK2, HK3, PRDX1, COL7A1, COL3A1, RB1, ERBB3, LGALS3, NR3C1, SOD1, HDAC2, IL12RB1, PPM1F, PTGS2, NOS1, DAXX, CSF1, SUFU, LILRA2, ELF3, CAMK2G, VWF, FAS, PAK4, CHD8, KMT2D, MYEOV, NFATC1, MAP3K1, SNX9, PRKAA1, MAPK1, ATM, FCGR1A, AR, GSK3A, ACVR1, GNAS, CHAC1, NFE2, NANOS1, CXCL2, ASH2L, CTBP1, FZD1, AMER1, PPARD, AKT1, SREBF1, ICAM1, CCND1, RB1CC1, FER, HNF1A, ERBB4, PTPN1, NCOR2, CREB1, PRKCD, NFE2L2, TCF7L2, IL4R, CSF3R, EPAS1, STAT5B, GBP1, FOXO3, TFDP1, E2F4, IFNGR1, CHUK, TNFAIP6, WT1, STK11, SMAD7, KLF6, CAMK2A, ETS2, NUMB, PRKACA, BAX, GHR, RIGI, PAK1, SNAP25, FLT1, PTEN, EZR, GSN, GATA2, ITGA5, GLI2, BCL2, MMP10, ATF2, RAN, ETV5, HDAC7, VDR, SNAI1, SOCS3, APEX1, CTNNBIP1, JAK1, CD274, PGC, GAPDH, MMP13, PRKD1, ERC1, KCNJ15, MARCKS, FOXQ1, LILRA5, MTSS1, PLAU, ATF3, LOXL2, IRS1, PRKG1, HSPB1, HRAS, KSR2, NEO1, ARID4A, CXCR1, BLNK, NFKB2, DLX3, CXCR2, ARRB1, PITX3, PGR, NNMT, BTRC, ETS1, CEBPA, P4HA3, CYP27B1, ERBB2, RCHY1, EGR1, TMPRSS3, BCL10, BATF2, RPS6KB1, TNS4, C5AR1, IL2RB, FOSL1, PILRA, PKD1, NFIL3, IKBKG, PLK1, VCAN, ITGB2, DAPK1, MAPK8, IL1B, GRK3, SELP, CD44, CIB1, HIF1A, UBE2D3, WNT5A, MAP4K5, CASP4, PRKCZ, FHL2, JUP, IGFBP5, FGR, SOD2, INSR, OSM, TUBB, AKT3, JUN, ABL2, CDH1, DAB2, NCOA1, IL6ST, MMP3, GATA3, SMAD4, CASP3, WARS1, IDO1, TACC2, TRAF2, PRKCE, ANXA1, PAK2, AHR, TCF7, CASP8AP2, GLRX, SMAD2, SPP1, MTA1, LPL, KIT, TRAF6, HDAC5, IRAK1, ETV4, ESR2, PPP2CA, AXIN1, RIPK1, CRK, PAX3, RBP1, SOX9, LCK, COL15A1, TCF4, FLNA, FCAR, CEACAM3, TTK, MNDA, CRYAB, ALPL, TEK, SP1, LEF1, CAMK4, HDAC4, VASP, EPOR, SP3, RASGRP1, WWTR1, IFNG, NFKBIA, ITGB3, SAA1, HGS, CDK5, LYN, CCL4, GAB1, ACSL1, BAD, MPL, EVA1A, PTPN21, IL16, THBS2, FCGR3A, NCF2, MIB1, TSG101, HTT, CSF2RA, STAT5A, CHI3L1, SRF, STK4, MAP3K7, RPGRIP1L, SERPINE1, SGIP1, TNFRSF10C, TGFBR1, STAT4, NAB1, MYC, FOXO4, NUCLEOLIN, CASP1, TRRAP, IL2RG, SHC1, STAT1, SPI1, FCGR2A, BOC, PTPRB, AURKA, BMPR1A, FPR1, CDKN1A, UBE2A, RHOA, JUNB, MMP1, RBX1, BMPR2, TGFB1I1, MAPK14, MAFK, CXCR4, REL, TRAF7, IRF8, S100A9, CXCL5, KLRC1, GDNF, GRB2, BHLHE40, ATF4, TGFBR2, NR4A3, CDK1, CA9, TP53, MDM2, RPS6KA2, ABL1, THBS1, CASP8, TLN1, YWHAH, PTPN6, PRKCA, CCL3, SHH, HNRNPK, ITGA4, RASGRP4, ITGB7, BMX, IL23R, E2F1, EGLN2, ZNF148, IKBKB, ITGB4, STAT2, IL6, SELE, PPP1CA, ALK, DPYSL2, ACTN1, AAK1, FOXO1, RUNX2, DDB1, RELB, NCK1, PTPRM, CXCL10, BTK, USF1, JAK3, MAP3K14, ESR1, AFDN, CASP10, PRKCH, LAT, PTPRR, CD55, STAT3, SVIL, PTPN12, MAPK3, CREBBP, DAAM1, BCAR1, STRAP, CHD9, IRF1, ALDH1A2, IL7R, GBP5, SDC4, CYLD, TJP2, HIPK2, EGFR, GLI1, BCL2L1, IER3, EDNRA, NOTCH1, RASSF3, ABI1, IQGAP1, TRIM28, PRDM1, MAP4K1, EIF4E, MAP3K8, PIN1, CEBPB, MET, NR4A1, PPARG, TFPI2, TICAM1, CSF2RB, FLI1, JAK2, PCNA, PDGFRA, RXRA, NCOA3, DVL1, CAMK2D, RAC1, FPR2, PDGFC, STK17A, WWP1, WWOX, XPC, SMARCA4, RACK1, IL1RN, MAP3K3, GATA1, ELK1, COL1A1, FYN, SRC, NFYA, TREM1, ERBIN, CREB5, STIL, STUB1, EPHB2, IL33R, MYB, IKBKE, APOL4, NSD1, TGFB1, PDGFRB, ATG13, PTK2, TBK1, NFKBIZ, NFKB1, EPHA2, CRLF2, CXCL1, CTCF, PTPN11, PPP4C, RPS6KA3, CTNNB1, AXIN2, NR1H3, MYLK, LATS2, OLR1, GSK3B, ADRM1, STAT6, CXCL9, POLE, SMAD3, CAMK1, PTK2B, APBB1, RELA, BCL3, MAP2K1, PTPRK, MAPK10, HSD11B1, RND1, PPP1CB, GPR4, DACT2, TAL1, NFKBIB, GAB2, NLK, SLC11A1, CTNNA1, PCDH17, TOLLIP, BMPR1B, MAP2K7, CREM, EFNB1, JUND, FZD6, TWIST1, COL5A2
Column: mmc5.csv--name; mmc5.csv--shared_name
Caption: to which the neighbors of a node are connected to each other (Figure 2F, **Table S4**)  Table S4. Results of the topological analysis of the ileal signaling network, related to Figures 2E and 2F

Paper: PMC9035720
